Paper: PMC8287040
Source: Rummagene, which extracts columns of genes from supplementary tables. Genes are given as human symbols even where the study used another organism, and not in the table's order.

Column: tvst-10-8-7.nxml--Gene_Name; tvst-10-8-7.nxml--Ensembl_ID
Caption: obvious expression changes based on adjusted P values are listed in Table 3 and **Table 4**  Top 20 DEGs for MMC and VD3 Versus VehicleENSG00000076706ENSG00000027869ENSG00000114529ENSG00000273237ENSG00000095970ENSG00000197632ENSG00000099937ENSG00000120875ENSG00000165891ENSG00000090339ENSG00000139211ENSG00000132517ENSG00000196611ENSG00000149968ENSG00000267898ENSG00000254703ENSG00000255521ENSG00000240602ENSG00000162849ENSG00000174500
Genes (15): MMP3 SERPINB2 DUSP4 SH2D2A KIF26B E2F7 MCAM TREM2 SERPIND1 MMP1 C3orf52 ICAM1 SLC52A1 GCSAM AMIGO2
